Source: Rummagene, which extracts columns of genes from supplementary tables. Genes are given as human symbols even where the study used another organism, and not in the table's order.

Genes (7): SCGB3A1 PC IRF7 NEFL RPA2 APBA2 VHL
Column: v1.xml-Table_1-1; v1.xml-Table_1-2

Genes (9): ABL1 PC TFF1 SLC5A5 CDKN2A MLH1 JUNB WT1 SFN
Column: v1.xml-Table_1-3; v1.xml-Table_1-4

Genes (10): PC CFTR FHIT ATF2 HOXA2 NME2 POMC THBS1 SIM2 MLC1
Column: v1.xml-Table_1-5; v1.xml-Table_1-6

Genes (8): POU3F1 THBS2 G6PD NPAT PC BAGE KRAS CIITA
Column: v1.xml-Table_1-7; v1.xml-Table_1-8

Genes (9): STAT1 MT-CO2 PC TCEAL1 MUC2 BRCA1 GAGE1 TIMP3 CTAG2
Column: v1.xml-Table_1-9; v1.xml-Table_1-10

Genes (7): SLC2A4 CASP8 G6PC2 PC SERPINE1 TP73 DAPK1
Column: v1.xml-Table_1-13; v1.xml-Table_1-14

Genes (10): RIOK3 BRINP1 PC MGMT IL4 THBS1 GPC3 VAMP7 PAX6 CD14
Column: v1.xml-Table_1-15; v1.xml-Table_1-16

Genes (34): TCEAL1 WT1 NPAT CTAG2 RB1 MTX1 SLC5A5 GATA3 VAMP7 DAPK1 CIITA ATF2 IL4 IFNA1 TIMP3 POMC PAX6 STAT1 GPC3 CASP8 TP73 CFTR RBL1 SLC2A4 SIM2 CD14 RIOK3 CDKN2A SERPINE1 MLC1 HOXA2 G6PD MYOD1 MGMT
Column: v1.xml-Table_3-Gene_Name

Paper: PMC2806502
